Source: Rummagene, which extracts columns of genes from supplementary tables. Genes are given as human symbols even where the study used another organism, and not in the table's order.

Genes (9): DUSP8 ULBP1 PRG2 CCL4L2 EPX PRTN3 CCL4 IGLL1 CD69
Column: bsr-41-bsr20211120.nxml--ID
Caption: lowest KO/WT log2foldchange were identified as those highly down-regulated and up-regulated by Akirin2, respectively (**Table 1**)  Akirin2 gene/protein targetsGenesIGLL1PRG2PRTN3EPXDUSP8CCL4CD69CCL4L2ULBP1ProteinsALB P02768PRG2 P13727LTF E7EQB2PDS5A Q29RF7PCK2 Q16822HTATSF1 O43719

Paper: PMC8298264
